Source: Rummagene, which extracts columns of genes from supplementary tables. Genes are given as human symbols even where the study used another organism, and not in the table's order.

Genes (8): SOD2 RIPK3 GPX4 SOD1 G6PD RIPK1 MLKL ACSL4
Column: 41419_2020_3275_MOESM1_ESM.docx-0-Protein
Caption: electro transferred onto polyvinylidene difluoride membranes that were subsequently blocked in 5% milk for **1**  Supplementary table 2

Paper: PMC7736888
